Paper: PMC12748437
Source: Rummagene, which extracts columns of genes from supplementary tables. Genes are given as human symbols even where the study used another organism, and not in the table's order.

Column: 12672_2025_4340_MOESM1_ESM.docx-0-NRGs
Genes (246): PSMA5, DCAF5, PSME2, FBXW10, KLHL2, FBXW11, FBXW4, DCAF4, FBXL16, WDR5, CDKN1A, RNF7, FBXL20, COPS5, CUL1, ASB14, FBXO10, HIF3A, WDTC1, COMMD2, RPS27A, PSME1, PSMB2, DCUN1D5, COPS3, PSMD6, KLHL21, CUL9, FBXW7, FBXO7, UBXN7, FBXL13, OBSL1, PSMA6, FBXO2, DCAF13, PSMB5, VHL, RBBP7, DCAF10, COMMD1, KLHL20, NEURL2, BTBD6, DTL, KLHL5, BTBD1, DDA1, UBB, NUB1, KEAP1, PSMA7, CUL3, PSMC4, SPSB3, ASB2, CAND1, NPLOC4, ASB15, COMMD7, COP1, UBE2D1, FBXO4, COMMD5, ASB10, KLHL3, CUL5, UFD1, COMMD9, RBX1, PSMB6, FBXW5, PSMF1, NEDD8, SKP1, UBD, FBXO27, FBXL7, COMMD10, PSMD9, PSMA1, WSB1, ASB11, FBXO9, CUL4B, FBXW2, DCAF11, KBTBD6, COPS4, COMMD3, PSMC3, ASB3, UCHL3, KBTBD8, NAE1, PSMB8, GPR75-ASB3, UBE2M, PSMA3, PSMC6, FBXO30, MUL1, FBXL4, HIF1A, PSMA8, FBXO22, FBXL8, FBXO40, FBXL14, UBC, UBA3, SPSB2, FBXL15, PSMD8, COPS7A, PSMA2, PSMB3, KCTD7, COMMD8, CUL4A, AMER1, SOCS6, FEM1C, DCUN1D1, DCAF8, TULP4, FBXL12, KBTBD7, KLHL13, PSMD3, DDB1, SPSB4, GPS1, PSMD14, PSMB7, ELOC, CCDC8, ASB18, GAN, KBTBD13, SPSB1, FBXL3, KLHL11, PSME4, KLHL41, ASB1, EPAS1, DCAF6, PSME3, PSMB9, ASB13, CCDC22, PSMA4, KLHL9, FBXL18, PSMD7, ERCC8, FEM1B, DDB2, COPS8, LRRC41, KLHL42, SQSTM1, ASB12, COPS7B, ELOB, COPS2, SOCS5, PSMB11, UBE2D3, ASB5, PSMB4, PUM2, DPP3, LMO7, PSMD11, DCUN1D4, PALB2, ASB17, DCAF17, ASB6, FBXO21, WSB2, SOCS3, FBXO6, ASB4, SENP8, UBE2D2, BIRC5, FBXW12, VCP, PSMD5, SEM1, KCTD6, FBXO15, PSMD13, FBXO41, DCAF16, FBXW9, SOCS2, ASB9, PSMB1, DCAF7, FBXO32, COMMD4, FBXO17, COPS6, RBBP5, PSMD10, KLHL25, PSMD2, CUL2, FBXO11, PSMC5, FEM1A, ASB7, CISH, PSMD4, PSMC2, DCUN1D3, ANKRD9, UBA52, PSMD12, FBXL22, PSMC1, CUL7, DCUN1D2, ASB16, NFE2L2, LRR1, PSMB10, KLHL22, FBXO31, BRCA1, FBXL19, BTRC, ASB8, SKP2, COMMD6, PSMD1, ZBTB16, FBXW8, FBXO44, CCNF, FBXL5, UBE2F

Column: 12672_2025_4340_MOESM1_ESM.docx-1-candidate_genes
Genes (32): WSB2, PSMB5, PSMD14, PSMB9, DCAF13, DCAF5, PSMC2, PSMB2, FBXL3, COPS6, DCAF11, FBXL5, PSMD12, UCHL3, CDKN1A, WDR5, FBXO22, UBA52, ASB9, PSMA1, DCUN1D5, COMMD7, CUL4A, PSME4, FBXO32, UBB, EPAS1, RBBP7, COPS7B, TULP4, SOCS2, PSMA7
